Paper: PMC5764779
Source: Rummagene, which extracts columns of genes from supplementary tables. Genes are given as human symbols even where the study used another organism, and not in the table's order.

Column: v1.xml-Table_2-Gene
Genes (20): PDE4DIP, GNAQ, MYH11, ERBB2, APC, IKZF1, GATA3, CDKN2A, KLF4, ARID1B, TP53, PRDM1, BLM, STAG2, KIAA1549, BAP1, GNA11, CBFA2T3, MYH9, CEP89
